Gene lists read by software from the paper's tables and supplementary files (Rummagene). Names were converted to human gene symbols, whatever the organism studied; row order is not kept.

Genes (48): CST3 STARD10 TMEM238L SPDEF ADAM28 ERN2 CYSTM1 MUC6 S100P MUC1 KCNE2 FXYD3 NPDC1 TTYH1 SERINC2 VSIG2 TMEM97 MUC5B NQO1 CXCR4 CREB3L1 TFF1 SPINK1 LYZ GATM TSPO ERGIC1 AGR2 ANXA10 CHP1 FMOD CTSE PGC MUC5AC TESC C9orf152 CXCL17 C16orf89 CDC42EP1 PLPP2 A4GNT IGFBP2 MSMB SERPINB1 CAPS CD59 SMIM22 CLDN18
Column: jciinsight-8-165566-s007.xlsx-Stomach_Epithelial_Genes-TCEA3
Caption: Supplemental table 2

Genes (49): RBP2 HEBP1 EEF1B2 KRT18 CDX1 CLDN15 CES2 HSPD1 SMIM24 SERPINA1 SLC39A14 DHRS11 TSPAN8 MISP CLDN7 TMEM45B KRT8 SERPINB6 GSTA1 LGALS2 CDH17 APOA1 ASS1 CCL25 RAMP1 HLA-C CLDN3 LGALS3 ANXA13 SUCLG1 CD68 VIL1 REEP6 SULT1E1 DMBT1 CDX2 RBP1 QPRT AGR2 AMN HSD17B2 GCHFR HLA-A OAT CPS1 GLS ANPEP MTTP FABP2
Column: jciinsight-8-165566-s007.xlsx-Small_Intestine_Epithelial_Gene-EPCAM
Caption: Supplemental table 2

Genes (195): CD24 CD151 CIB1 AK1 BACE2 QSOX1 ITGB4 TM4SF1 CST3 LAMC2 MMP1 CMTM6 C19orf33 NPDC1 TMSB4X CSTB AHNAK DUSP4 GIPC1 RAB3B CAPN2 PLK2 GMDS LYZ TSPAN15 CAPG DAPK1 LMNA ANXA3 BBLN SERF2 TSPO RHOF CD9 CA2 S100A14 PLPP2 CTSE ANXA5 PRDX5 MIA ARPC1B ASPH SH3BGRL3 RRAS S100A10 KRT8 MYL6 LITAF LAMA3 FADS2 MLPH ANXA11 SELENOW TMEM265 AHR FDPS NIBAN2 NME2 DSTN TPM4 IL32 ALDH2 REG4 LSR CAV2 C12orf75 ACOT9 SERPINA1 FHL2 CEACAM6 LIPH SDCBP ARPC3 CLIC1 FLNA SPTBN1 S100A16 S100A6 CYSTM1 PHLDA3 EFHD2 ACAT2 PDLIM7 TMEM163 CD55 KRT18 S100P PFN1 CAPNS1 FXYD3 PKM TFF2 NICOL1 CTSD CLDN18 SGPP2 DPYSL2 TSPAN1 AGRN S100A11 KRT7 EMP3 SFN MYL12B ANXA10 CXCL16 PHLDA2 RPS27L ADAM9 CD59 PLA2G10 VSIG2 MUC1 INO80C VILL TFF1 VSIG1 JPT1 PMEPA1 LGMN CCND1 ONECUT3 BIK H2AJ IL18 TESC CEMIP TRNP1 TIMP1 TAGLN2 PLAAT3 SSR4 LAD1 LY6E HSPG2 TMSB10 ITGAV TACSTD2 ANXA1 RHOC CYBA MAL2 XRCC4 DHCR24 CD44 PRSS23 KLF2 FOXQ1 SERPINA3 RGS5 PRSS22 ANXA4 PRSS2 FDFT1 GSTP1 COL18A1 LCN2 SH3KBP1 PLXNB2 KRT19 NQO1 ELOB RAB34 HSPB1 MYOF HHEX DYNLL1 MVP TAX1BP3 GJB3 RGS10 ARPC2 TNFRSF21 GSN IGFBP2 TPM1 DMKN GPX2 MIF RNASE1 PLCD3 CDC42EP1 MYEOV FXYD5 CDKN2A CD63 PRSS1 S100A13 SLC26A9 CAPN8 HSPA1A CREB5 HMGA1 ANXA2
Column: jciinsight-8-165566-s006.xlsx-Cluster_0-names
Caption: Supplemental table 1

Genes (188): PCMTD2 RPL18A SET REPIN1 MLXIP RPL15 EEF2 RPS8 RPL13 RPL41 EPHB2 IMPDH2 EEF1B2 NRARP NUCLEOLIN RSL1D1 RPS10 PKDCC RPL9 SLC12A2 RPL34 GALNT4 RPL30 EIF4B MT-CYB RPL17 CPS1 RBMX NFIA RPS29 CDKN1B RPL37 IRF2BP2 ST13 RPLP2 RPL10A PIK3R1 MT1F RPS28 ADD3 RPL7 RPL8 MT-ND1 RPL26 CDCA7 RPL7A DMBT1 RPL32 CDK6 RPS3A RPS19 JUN RPS27 RPS9 HSP90AB1 RPS18 UGT2A3 VMP1 RPL35A CDX1 RPS2 CDK4 RPL29 RPS12 RPLP1 ELAPOR1 PNISR RPS15A RPL3 ZNF22 COQ8A ATP5MC2 BEX1 VAV3 LDHB ECI2 NPM1 CIRBP LRIG1 ZFP36L2 HNRNPD RPL5 BPTF RPL36 RPS21 MT-CO2 MT-CO1 PRDX3 HMGCS2 MT1X RPL28 RPS25 RPS7 ALDH1B1 FOS EGR1 BCL11A NONO GATAD1 RPS17 NUCKS1 RPS3 TRABD2A ANP32B SERBP1 RPL36A HSPD1 RPL6 MYC MT-CO3 TFDP2 RPLP0 SEZ6L2 NKTR HNRNPA1 CCDC88A LAMB1 ARGLU1 ENC1 MT2A SMOC2 PDCD4 RPL21 PARP1 NFKBIZ HMGN3 ZKSCAN1 PHF3 PDGFA RPL22 RPL11 RPL31 TSPAN8 RPS5 TGIF1 RPS20 RPL27A RPL10 RPL37A RPS13 BEX3 ARID3A PABPC1 NAP1L1 RHOBTB3 RPL4 TAF1D ATRX RPL23 CLNS1A DACH1 RPL38 RPS23 MT-ATP6 ODC1 MT1E CCND2 RPL13A APEX1 RPL24 MLEC RPS14 LGR5 TRIM2 RPS27A SPRY2 RPSA MT-ND3 EIF3E OLFM4 EBPL RACK1 RPL12 RPS24 SUCLG1 EDN1 RPS4X MT1G EEF1G TXNIP RPS16 ZFP36L1 RPS11 EEF1A1 RPL39 RPL14 BTG2 CERS6
Column: jciinsight-8-165566-s006.xlsx-Cluster_1-names
Caption: Supplemental table 1

Genes (191): PHB1 CUTA RPL7A RPS15A RPS14 FAU LTA4H SELENBP1 NHP2 WDR83OS MRPS26 TLE2 RPS8 RPL18 EIF3G RPS29 RPS19 MT2A ERI3 CD99 MT1X DDX39B REC8 TMEM98 NDUFB11 RPL24 TRAPPC6A RPL23A DMBT1 BEX1 MT1G TGIF1 RPLP2 RPL11 RPL6 RPS27A RPL38 DNPH1 RPS24 RPS26 RPS3A EIF3L MRPS24 RPL12 NOP53 ATP5MC2 CHP2 BTF3 ATP5MG ELAPOR1 CPS1 SLC39A5 RPL18A RPS2 PHB2 HMGN3 COMMD6 TKT TRIM28 EIF3F EEF1G RPL39 HNRNPA1 RPL28 RPL4 RPLP0 RACK1 PSME1 IER2 RPL8 RPS15 EPHX2 RPS4Y1 PFDN5 ATP5PO RPS3 NENF RPS18 RPS4X RPL37 HMGCS2 EEF1B2 FCGRT EEF1A1 LDHB RPL36A OXA1L RPS28 SNRPD2 MT1E RPL5 BEX3 GPR160 SUCLG1 RPL36 RPS6 APEX1 MLST8 TIMM13 ATP5MC1 WBP1 NDUFB9 IMPDH2 CDK4 RPL22 TMEM106C CCL25 RBMX EIF3K RPS16 LGALS2 EBPL RPL14 TMEM9 C1QBP RPSA SNRPC OAT MT1F UBA52 CCND2 EIF3H RPLP1 CDK10 TSPAN8 RPL34 MRPL12 COA3 ADH1C EEF1D EGR1 RPL13A RPL9 EEF2 RPS25 RPS23 RPL15 SOD1 RPS9 SLC25A6 RPS21 RPL10 FOS RPS5 RPL31 CLU FTL RPL41 RPS13 GSTK1 MYC NPM1 UCP2 RPL10A RPS27 TOMM7 RPL13 ADSL SELENOH RPS7 RPL27 RPL26 CLNS1A RPL37A RPL35 RPL29 APRT RPL17 RPS10 CDX1 RPL3 RPL19 CLDN15 PPP1R1B AHCY HINT1 RPS12 RPL35A CERS4 NDUFV1 NACA DDC NDUFA11 BIN1 EIF4EBP1 RPL32 ECH1 RPL30 RPL21 NOB1 NME2
Column: jciinsight-8-165566-s006.xlsx-Cluster_2-names
Caption: Supplemental table 1

Genes (196): GPX4 MAOA FAM13A MYO15B FCGRT CLDN4 MT1G CYP3A5 MS4A8 PIGZ UBC BTNL8 SULT1A1 PCK2 DGAT1 LGALS2 TMED4 LRP1 RBM47 SOWAHA TMEM141 REEP6 PHGR1 CIDEB OAT DBI LDLR NHERF1 C17orf78 PFKFB2 JUN ANXA13 SDCBP2 CCL25 GALM OXT XDH HEBP1 GPA33 ALDH18A1 ATP1B1 PDLIM1 SLC40A1 SMIM24 ATP1A1 PIM1 ZG16 SORL1 TMEM92 CLDN15 SCP2 CYP2C19 PRSS3 MGAT4A ALDOC GNA11 CHP2 KHK DHRS1 EPN1 FABP1 AMN FOLH1 ARLN PRR13 CD68 CRYL1 BNIP3L C1orf115 SLC11A2 SLC35G1 LRRC19 HMOX1 PEPD AKR1C1 EPCAM BKGD PLCB3 MALL TDP2 DHCR7 GSTO1 PPP1R16A SLC5A1 ABCB1 PTPRF DUSP5 LDHA PLIN2 CLRN3 MAF UGT2A3 GPI CHPT1 AOC1 BNIP3 PTGR1 SELENOP CLDN7 JUND TRIB1 B3GALT5 GNG12 SLC35A3 FABP2 ANKRD9 PRSS8 SLC3A1 CDH17 SLC2A2 SLC6A8 PKM MME TNFSF10 SULT1B1 CPS1 DUSP1 CES2 SI MUC13 ACOX1 ELF3 QPRT DHRS11 MTTP ANPEP SLC6A19 ENO1 SLC13A2 ZFP36 IGBP1 PLAC8 MGST3 ATP1B3 MXD1 SLC20A1 CBR1 LGALS3 GPR160 CTSS SCD NR1H4 HSD17B2 GLTPD2 TKFC CAMK2N1 PLA2G12B FTH1 NFKBIA PLD1 GADD45A CALML4 LGALS4 SLC51A GCNT1 FTL TPI1 SLC25A1 MALRD1 ERICH4 SERPINB6 PCSK5 NDRG1 CEBPA TMEM256 RBKS RBP2 ACSL5 LEAP2 TMEM45B CDS1 PHKA2 PNCK COXFA4L3 TM4SF20 SLC37A4 SLC30A1 CYP27A1 RNF186 GIPC2 KRT20 KLF6 CDHR5 PRR15 PBLD VIL1 SLC39A5 B3GNT5 PSMB10 NPNT MEP1A GCHFR GAPDH BTNL3 CLDN3 CDKN1A
Column: jciinsight-8-165566-s006.xlsx-Cluster_3-names
Caption: Supplemental table 1

Genes (196): GPX4 MAP1LC3B MAPK3 ANG CIAO2B MT-ND5 PRSS8 PARM1 COL17A1 ASPH POLD4 TMEM141 RBCK1 LDLR EDF1 SCD P4HA1 TMEM45B S100A14 CDC42EP5 SMPDL3A CEACAM6 CDKN1A SLC50A1 SPINT2 TM4SF5 RNF128 C12orf75 GCNT3 TMC5 CD2AP FXYD5 TM4SF4 F11R CXADR CYSTM1 EFNA1 EZR DSG2 LPCAT4 PRSS3 COXFA4L3 SERPINB6 FLNB CEACAM1 MAL2 SELENOS OPTN HSPA1B AGR3 PKIB TPI1 TNIP1 LRRC1 LDHA ADGRG6 CDH1 PLAC8 SDCBP2 DNM2 SEMA3B LMAN1 PPIB SPATS2L CES2 TPM4 ATP1B1 DHCR7 FAM13A SPAG4 CLDN7 C19orf33 SERINC2 VAMP8 RRAS LY6E MUC1 CA9 QSOX1 SMIM22 TFF1 TMEM92 FXYD3 LAMB3 PTTG1IP VEGFA ANGPTL4 MDK ST14 RIOK3 ERO1A NEU1 SLC44A4 PKM GAPDH SPINT1 AHNAK EGLN3 RAB34 SLC16A3 KRT7 LYZ HSD17B2 FHL2 NDRG1 PTPRR CTSE HK2 INSIG1 LIPH PLOD2 ITGB4 S100A6 CTSD GPRC5A SLC2A1 MUC20 NBL1 MSMO1 RNF181 PLAAT3 CXCL16 B2M SEC61G CD68 UBC ARLN CDC50A JUND CD63 FBXO2 RHOF ANXA3 ANKRD37 ARPC2 DSTN CSTB HSP90B1 RNASE4 GFPT1 MYDGF P4HA2 GALNT3 ALDOC MXD1 TRIB3 TMBIM6 PDIA3 BACE2 RASSF7 ADAM9 PTPRH TIMP2 HSPA1A PFKP TMBIM1 SLC6A8 STARD4 TMEM59 SLC67A1 APLP2 SEMA4B PDLIM4 DHRS3 GPRC5C HLA-A MALL S100A10 SH3BGRL3 PTP4A2 TMSB10 MYL12A TSPAN1 LSR ARL6IP5 ITM2B TINAGL1 BHLHE40 BNIP3L ARL6IP1 GPI HLA-C P4HB CCNI MUC17 CIB1 MAGT1 CAST GSN IL32 AGPAT2 MUC3A PLXNB2 SERPINB9 TSPAN3 RHOC
Column: jciinsight-8-165566-s006.xlsx-Cluster_4-names
Caption: Supplemental table 1

Genes (196): MT1X CDK4 TMEM106C EEF1A1 RPL3 RPL18A RACK1 RPS9 GCSH RPA2 RPL12 MCM4 CBX5 DHFR RPL32 TIPIN FABP5 RPS12 HNRNPAB RFC5 CCND2 RPL37 RPL41 RPS4X RPS7 NPM1 RPS18 SNRPF TMEM97 RPS27A EEF1B2 RPL34 UNG RPS19 APEX1 RPS3 CDX1 MSH2 RPS8 PCNA RRM1 RPL35 EBPL SRSF7 PA2G4 RFC4 HSPE1 DDC ADISSP RPS14 MRPL12 RPSA RPL21 RPS15A TFDP1 RANBP1 NOP56 HNRNPF SNRPD1 RPS13 NXT1 POLD2 HACD3 RPS16 CENPU RPL5 HAT1 CHAF1A FOS RPL30 BRIX1 HELLS CPS1 RPL27 MSH6 RPS23 RPL13 RPL24 MT1F RPL26 CCL25 MRPL17 TOMM40 RPL4 HNRNPDL PDCD5 ERH GMNN HSPD1 RPL35A RPL22L1 RPL8 PHB2 UHRF1 UQCC2 TOMM5 RPLP1 GGCT DNMT1 RPL36A TRIM28 RPL22 PSMG1 MCM3 RPS6 RPL7 RPS3A AHCY FEN1 E2F1 CHEK1 SOD1 TYMS DUT MT2A DNPH1 RPL17 RPL39 EEF1E1 DSN1 SRSF2 PRIM1 RPL15 MGST1 RPLP0 NASP MCM7 SLBP DCTPP1 RPS25 DNAJC9 RPL37A MRPS26 TUBB EIF4EBP1 EEF1G MYO19 HMGN2 RPL10 RPS2 NME1 RPL11 NME2 GINS2 PAICS SDHAF3 RPS5 EGR1 PAQR4 NHP2 RPL7A LDHB RPL6 RMI2 RPS24 MCM2 CDCA7 POLR3K RPS10 SNRPE RPL10A RPS28 SRM MT1G RPL14 HNRNPA1 ZMYND19 RPL29 GNL3 MT1E RAN ATP5MC1 TIMM13 MCM6 RPS29 RPL9 RPL28 RFC2 HINT1 UBE2T CDT1 MRPL11 MCM5 TUBA1B PTMA DMBT1 CHAF1B IMPDH2 RBBP7 RSL1D1 FBL C1QBP SIVA1 NOP58 RPS21 PPIF
Column: jciinsight-8-165566-s006.xlsx-Cluster_5-names
Caption: Supplemental table 1

Genes (197): GMDS HSP90AB1 FDPS JPT1 SNRPE H2AZ1 ARPC1B NASP PTMS MKI67 S100A6 KRT7 HNRNPAB PKM EXOSC8 LMNB1 EEF1E1 RPS17 DYNLL1 SERPINA1 LCN2 SSBP1 FABP5 APRT NT5DC2 TACC3 PLPP2 RRM2 S100A13 NUCKS1 RBM8A NUDC NME2 GSTP1 YWHAE EIF4A1 ANXA4 PRELID1 S100A14 CCNB2 PCNA C12orf75 SRSF2 PAICS TMA7 EIF5A TUBB4B DDX39A ZWINT RAB34 TACSTD2 DTYMK KPNA2 UBE2T SIVA1 CCT6A CTNNAL1 RPL22L1 LDHB CCT5 CCNB1 CSTB BAX ALYREF ANXA10 DHFR CDK1 TOP2A CCNA2 ANXA5 AURKB CD24 ASF1B HSPE1 BIRC5 S100A11 CKS2 TYMS TK1 TXN TUBG1 DLGAP5 NHP2 CLIC1 CD59 ACTB VRK1 PTTG1 XRCC4 ACAT2 NDUFB2 GADD45GIP1 PFN1 CDKN3 STMN1 NUSAP1 PPP1R14B SNRPD1 PFDN2 KRT8 MELK DUT ANXA2 CDK2AP1 HMGB2 TPM4 NME1 EMP2 TIMP1 PBK CSE1L HMGB1 MIF SH3BGRL3 TIMM10 SNRPF CDC20 NDUFS5 PARK7 MIA TOMM5 PA2G4 HMGA1 CTSE DNMT1 UBE2C SMC4 TESC CENPW MAD2L1 ECT2 TUBB FLNA TMSB10 PCLAF RAN KRT18 RRM1 SNRPB GGH CYCS CENPX RPA3 MCM7 CENPK PHF19 LMNA C1QBP HELLS CLDN18 TAGLN2 SFN CENPN AP2S1 PRMT1 PSMA7 YBX1 CKLF FXYD5 GPX2 TM4SF1 UQCC2 PRC1 CENPM TPX2 LYZ ENO1 HNRNPA3 LY6E RANBP1 CAPG FEN1 NUDT1 PGP PPIA CKS1B CENPU H2AX COTL1 TSPO HSP90AA1 MYBL2 RGS5 KIF22 TUBA1C PTMA UBE2S TRNP1 KRT19 PLP2 HSPA8 DEK S100A16 CYSTM1 PTGES3 TUBA1B SNRPG
Column: jciinsight-8-165566-s006.xlsx-Cluster_6-names
Caption: Supplemental table 1

Genes (200): LGALS3 RNF186 HLA-B CXADR HHLA2 ENTPD7 TMED4 DNASE1 TSPAN1 CYP3A4 ERICH4 ATOX1 TDP2 MUC13 TMEM82 ANPEP MUC3A TMEM45B TREH MGAT4A TM4SF4 MEP1A SLC3A1 MYO1A FAM177A1 PHYH NUCB1 FUOM CD2AP CTSA SI CTSB HLA-C ACY1 CIDEC SELENOS TMEM120A CEACAM1 C11orf86 MALL SLC40A1 CRIP1 MTTP REEP3 SMPD3 CES2 APOA1 FAM3C GUK1 SAR1B BTNL8 APOA4 SAT2 SLC44A4 KRT20 ZG16 ATP1B3 SURF4 PLS1 SLC43A2 AOC1 PLAAT3 C1orf115 GK MOGAT3 DPP4 HLA-A RPS27L SLCO2B1 PTPRH SLC3A2 BRI3 LIPA CDKN1A MOGAT2 SELENOP UBB SLC26A3 LEAP2 AKR1A1 MYO15B IL32 ACOX1 CDHR5 CIDEB PRR13 CD68 TM4SF20 GSTA1 AMN FABP1 CDH17 SLC46A1 PPP1R14D GNA11 MUC17 FBXO2 DHRS11 PRAP1 EDF1 CCL15 APLP2 SLC15A1 CYP3A5 C19orf33 GNG12 KHK ACAA1 MAF SLC35G1 UGCG PHGR1 PKIB VAMP8 LGALS3BP MYH14 ADIRF PLIN3 LCT CLDN3 ALDOB SMIM24 CST3 CYB5A MYL6 OTOP3 TM6SF2 PDLIM2 ADA GPX4 HNF4G IQGAP2 MYO7B RHOC RBP2 ACTN4 P4HB DGAT1 ACY3 OPTN HEBP1 NHERF1 B2M TFG PLIN2 BTNL3 XPNPEP2 CIB1 GFER GDA CDKN2B SLC51B GLTPD2 TNFRSF1A FABP2 PEPD SDCBP2 ABCB1 SLC28A1 MIA2 MS4A8 PPP1R16A CREB3L3 PLAC8 CBR1 PCK1 CLDN7 REEP6 ACE2 TM4SF5 SCP2 SULT1A1 MDK BCL2L15 AGPAT2 TPM1 CDHR2 GLRX SLC5A1 PRSS3 LGMN VIL1 OSGIN1 AKAP19 CYSTM1 HSD17B11 C3orf85 CFDP1 MYL12B ACO2 HPGD SLC7A7 TMBIM6 ACHE POR EZR ACSL5 APOB CTSD CTSE
Column: jciinsight-8-165566-s006.xlsx-Cluster_7-names
Caption: Supplemental table 1

Genes (195): H2AX CCL25 DEPDC1 RANGAP1 DEPDC1B YBX1 PCLAF CKAP5 PRC1 CBX3 SMC4 RPA3 RPL22 PTMA DYNLL1 H3-3B CENPE REEP4 RPS8 PARPBP NUSAP1 RRM2 RPS23 PTGES3 TPX2 BIRC5 AURKA H2AZ1 CDCA3 KIF2C ILF2 HMGB3 SGO2 CKS2 ARL6IP1 SNRPC BCL2L12 NUDT1 PPIA HMGN2 TMPO NCAPD2 SAPCD2 BANF1 CDC25B TTK IDH2 EEF1G DDX39A CCNA2 UBE2T KNL1 PTMS PBK HMG20B EFCAB11 CCNB1 CENPK CPS1 UBE2S MT2A FABP5 CENPH HSPD1 CCNB2 NUF2 MT1G GGH MAGOH TUBA1B EXOSC8 KNSTRN GPSM2 NCAPG HNRNPA2B1 UQCC2 HMGN1 LBR TYMS KIF20B RANBP1 KIF15 NEK2 MT1E TROAP TACC3 TUBA1C NUCKS1 BUB1B KIFC1 CENPN RNF26 CALM2 SKA2 CCDC34 H2AZ2 EMC9 CEP55 CENPA DAZAP1 CDC25C CENPW RPL3 CDKN3 RRM1 AURKB NASP CALM3 KIF22 HP1BP3 FOXM1 CDC20 OIP5 SNRPF RPLP0 SMC2 ODC1 RPSA CENPF HSPE1 MT1X MAD2L1 SPA17 UBB BUB1 RAD51AP1 RACGAP1 HNRNPR LMNB1 RAN HMMR HNRNPA1 TUBB BUB3 TUBB4B CDCA8 HNRNPA3 ANAPC15 STMN1 KIF4A PPIH KPNA2 TMEM106C ZWINT ANAPC11 TOP2A PLK1 PTTG1 HNRNPDL RPS3A CENPU RBMX RPL36A SNRPD2 LMNB2 GTSE1 MRPL51 ARHGAP11A MZT1 ECT2 RAD21 RPS3 CIT SPDL1 ASF1B HMGB2 RPS27A MKI67 DTYMK ANP32E UBE2C CKAP2 EEF1B2 NCAPH KIF11 SFPQ RPS12 RPS4X NUDCD2 HSP90AA1 RPLP1 ASPM MAZ DLGAP5 VRK1 HNRNPA0 POC1A CKS1B PSRC1 RPL21 HNRNPM HMGB1 MIS18A GLRX5 RPL10A
Column: jciinsight-8-165566-s006.xlsx-Cluster_8-names
Caption: Supplemental table 1

Genes (195): LENG8 DPYSL2 SLC38A2 ETS1 TXNIP IRF2BP2 SH3BGRL3 HEPACAM2 SYP FARP2 TFF3 F3 JUN HLA-E KDELR1 PDZRN3 HPCAL1 TOX IL13RA1 ANXA13 NDRG1 RPS13 MT1X WSB1 MARCKSL1 AKAP9 ITM2A ELF3 MUC2 TEX2 MBOAT2 MYCL CKAP4 AFDN H1-10 SYTL2 AOC1 MT1G ARRDC3 RPL27A HLA-B JUNB RNASE4 CCND2 SELENOM CA8 BTG2 MISP3 PTMA PCMTD1 MARCKS RNASE1 ERGIC1 FBXO9 RASD1 NTN4 FMOD CHST5 INSR FRYL NEURL1 AQP3 ZKSCAN1 FOXA3 TLE5 C3orf70 HMGN2 MFGE8 LRRC26 KIF19 OS9 DACH1 RRBP1 ATP2A3 ANO7 SH3PXD2A RAB15 CBFA2T3 HSPA2 SKIL MYADM STXBP1 CRACR2B ATOH1 SSR4 KDM7A NHSL1 FAM221A NFIA MB DLL4 PLEKHG6 SLC39A11 TBC1D2 CDC42EP5 HES6 RASSF6 ELAPOR1 TSPAN13 HIPK2 RPS11 RAB26 FOXA2 ST6GALNAC1 PDIA3 MYO10 RAMP1 DYRK2 GLUL GFI1 SEC11C TENT5C MDK CD74 MT1E REP15 SEC63 HLA-A TPD52 BCAS1 CIRBP LGALS9 PLXDC2 IER2 XBP1 GALNT8 BAG1 FRZB GALNT5 C9orf152 CBFA2T2 SPINK1 C12orf57 STARD10 ANG GMDS MAGED1 NQO1 PRKAR1A NECTIN1 TP53INP1 PDGFA EGR1 FAM110C FOXP4 DENND11 SPDEF DLGAP4 EGR3 IRF1 MICAL1 CAMK2N1 DLL1 PSMB8 NR4A2 NET1 H3-3B WIPI1 CANT1 HMGN3 ODF2L IHH FAM174B SMIM3 RAB27A H1-0 MGLL FOXP1 CREB3L1 POU2AF3 KLF4 GSE1 FAM107B GPX2 GSN IFI30 MT1F CLCA1 SOX9 H3-3A PIK3R1 CILK1 KCTD12 NBEAL2 FCGBP HNRNPK ALDH1B1 ID2 GSTA4 DYRK4 MT2A SCAF11 GALNT12 ITLN1 WRN
Column: jciinsight-8-165566-s006.xlsx-Cluster_9-names
Caption: Supplemental table 1

Genes (192): SEC11C CXXC4 C18orf32 GDI1 CADPS RFX6 YWHAQ VAMP2 PRXL2C ATP2B4 VSTM2L INSM1 DEPP1 RPAIN TMED8 H1-10 CHGB ONECUT2 SCG3 PCLO SEC62 SMARCA5 CHGA HMGN2 NBEA SF3B1 SYT7 PABPN1 TP53INP1 GABARAP EIF4G2 HDAC2 PBX1 PODXL2 COX17 SCG5 F10 PFN2 REV3L RAB2A MAP9 KCTD12 CPE TTC3 RNASEK PCSK1N RANBP2 MYEF2 DDX24 MAB21L4 DDB1 SLC29A4 RFX3 ST18 SYP NPDC1 BACE1 PRXL2A SELENOK ACLY CNIH2 BEX1 C14orf132 SARAF MAN1A1 TEAD1 SOX4 H3-3B PPL VPS13A BEX3 ARPP19 ULK1 PPP1R1A TLE5 BTG2 PLA2G12A DBN1 SRP19 TP53INP2 PCSK1 EVL MYL6B MDK ANXA6 MLXIPL GTF2I TMEM132A ZNF326 DNAJC12 HES6 SCGN MT-ND1 FNBP1L PRDX2 ANKRD11 KIF19 PNISR RAB3B TUBA1A PRKAR1A FLVCR1 RASA4 SYT11 ITGB1 RBP1 ATP6V1B2 RUNDC3A KIF1A CYB5R3 HNRNPA3 OAZ2 CELF3 TUBB3 CDKN1C SMARCE1 CDC42EP3 PPP1CB TOX ELL2 ZKSCAN1 CACNA2D1 SSR4 SERINC1 DDX17 HNRNPDL MBOAT2 ERO1B APLP1 PTPRN2 PLD3 KIF3A KCNH6 TUSC3 H3-3A RAB26 ARFGEF3 HEPACAM2 STMN1 HNRNPR ABCA5 YIPF6 DDX5 KDM5B CIRBP BEX2 GABARAPL2 GNAO1 SCG2 MARCKS NKX2-2 MFGE8 RPRML CHD7 NEUROD1 QDPR WDR6 RBBP4 ODC1 TNKS2 DSP C11orf58 ATP6V0B MAP1LC3A PROX1 FOXA2 ATP6V1G1 ISL1 BAMBI RASD1 PCBP4 SRP9 MOB1B RAP1GAP2 RRAGD RIMBP2 ATRX GNAI2 EID1 UBE2S ERLN USP22 STXBP1 SSTR2 IGFBPL1 SNRPN ARX HMGN3 BBLN SET VWA5B2 GSE1
Column: jciinsight-8-165566-s006.xlsx-Cluster_10-names
Caption: Supplemental table 1

Genes (190): BEND5 MIS18BP1 ARGLU1 NBPF19 OSBPL7 PLXNC1 CELF1 SMG1 STIM2 NT5E CCNYL1 S100P TSPAN1 CDX1 NIPBL RBMS1 SIPA1L2 SDCBP2 ARHGAP27 ADD3 SCAF11 B4GALT4 RND3 MBNL1 LDLR SPIB MEP1A KRT20 AHNAK SLC27A2 DNASE2 KMT2E LYST ZFP36 KMT2C RAB11FIP1 WIPF1 PDCD4 CAMK2D GMNN SLC5A3 TOB1 FAR1 CHD2 BIK FLNB TRIM38 VSIR NCOA3 ETNK1 HPGD PELI1 RASSF6 VIPR1 ACAP2 SYTL2 VASP PLAC8 CRYBG1 CA7 CDKN1A TMEM87A PDGFA SLC30A4 LPCAT4 RRBP1 WNK2 IGF2BP2 SLC2A6 GUCY2C SULF2 TMPRSS2 CARD16 CCPG1 CHD9 F11R VSIG2 BEST4 CCNL1 LAMA3 QSOX1 RABEP1 GPA33 GSN NPEPPS TIAM1 TJP2 TULP4 MXD1 APOBR KLF4 SLC27A3 S100A6 JUN LIMA1 PLEKHA1 PROX1 TFF3 NOTCH2NLC NCOA7 FUT4 GP2 SHTN1 MIDN CAPN8 ATG16L2 LGALS9 SEPTIN11 SHROOM3 MED13L SGPP2 LYPD6B AREG DDX17 FKBP1B TLE4 ADGRG4 MCOLN3 ONECUT2 ATP1B1 LYZ IREB2 MEIS1 TCF7L2 NBPF14 HPCAL1 CDHR5 NCOR1 FRMD4B DMXL2 HEPACAM2 CFLAR ARRDC4 GALC PHLPP2 EDN1 CPA2 CAMK1D ARID1B LPP CDK18 ZBTB7A EFCAB14 MRPS6 ZMYM2 CTSE MBOAT1 NR4A1 PARP12 CEACAM5 SORL1 TIPARP CAPN5 WSB1 KRT72 RHOV CLDN1 ELF3 SMPD3 NOTCH2 HSPB1 DDX3X GPRC5C STEAP2 DST CTNND1 HES4 LBH RBPJ TM2D1 EEF2K CD164 EFNB1 PNISR CTSS BARX2 PLXNB2 ENHO JAK2 ARHGAP32 FAM13A SLC22A23 SULT1E1 ACSS2 NEURL1 GCC2 SAMHD1 OSBPL11 VMP1 SAT1
Column: jciinsight-8-165566-s006.xlsx-Cluster_11-names
Caption: Supplemental table 1

Paper: PMC10070114
